Paper: PMC10907079
Source: Rummagene, which extracts columns of genes from supplementary tables. Genes are given as human symbols even where the study used another organism, and not in the table's order.

Column: awad424_supplementary_data.pdf-5-GPR183
Genes (48): ARHGDIB BHLHA15 CA7 CD180 CD53 CD74 CD79A COL4A6 DNASE2 FCRL2 H2AJ HLA-DQB1 HLA-DRA HLA-DRB1 HLA-DRB3 HLA-DRB5 IGF1 IKZF1 IKZF3 IRF4 KCNA3 KIAA0040 KRT6B KRTAP21-2 LAX1 LY75 MAPK10 MZB1 PLEK POU2AF1 PTPRCAP PVRIG QNG1 RASSF6 RBM47 RHEX SASH3 SELL SLFN11 SNX20 SYNE4 TASL TNFRSF17 TNFSF8 ZBP1 ZDBF2 ZNF296 ZNF883
